Source: Rummagene, which extracts columns of genes from supplementary tables. Genes are given as human symbols even where the study used another organism, and not in the table's order.

Genes (1579): AARS1, AASS, ABCA4, ABCA7, ABCB1, ABCD3, ABCE1, ABCF2, ABHD10, ABHD17A, ABHD4, ABLIM1, ABTB2, ACAD11, ACAP2, ACBD5, ACOT7, ACOXL, ACSS2, ACSS3, ACTB, ACTR3C, ACVR2A, ACVR2B, ADAM19, ADAM9, ADAMTS1, ADAMTS12, ADAMTS15, ADAMTS16, ADAMTS20, ADAMTS3, ADAMTS5, ADCY2, ADCY5, ADCY8, ADGRB2, ADGRB3, ADGRE2, ADGRG5, ADGRL3, ADGRL4, ADIRF, ADM, ADORA2B, ADRM1, AFAP1L1, AFF1, AFF2, AFTPH, AGGF1, AGPAT3, AICDA, AK9, AKAP10, AKAP7, AKR1C3, AKT1, ALDH1B1, ALDH7A1, ALDOA, ALDOC, ALKBH5, ALPK3, ALPL, ALYREF, AMIGO1, AMOTL2, ANAPC7, ANGEL1, ANKHD1, ANKRD18B, ANKRD27, ANKRD40, ANKS3, ANOS1, ANP32E, ANTXR2, ANXA4, APELA, APP, ARAP1, ARAP2, ARCN1, ARFGEF2, ARFGEF3, ARHGAP11B, ARHGAP19, ARHGAP22, ARHGDIA, ARHGEF12, ARHGEF25, ARID5B, ARK2C, ARL5B, ARL6IP1, ARLN, ARPP19, ARRDC3, ARSJ, ARSL, ART3, ASH2L, ASNS, ATE1, ATF7IP, ATG13, ATL3, ATP1A2, ATP1B1, ATP1B3, ATP2B4, ATP5F1E, ATP5MC1, ATP5MC2, ATP6V0A2, ATP6V0E2, ATP6V1G1, ATP8B2, ATPAF2, ATR, ATXN7L1, AUH, AURKAIP1, AURKC, BAG5, BAK1, BARX1, BCAS3, BCAT1, BCLAF1, BEX1, BHLHE41, BHMT2, BID, BKGD, BLTP3B, BMAL1, BMP4, BNIP3, BOP1, BRI3BP, BRIP1, BRMS1L, BRWD3, BTBD7, BTG1, BUB1, BZW1, C11orf24, C12orf56, C12orf60, C1QL3, C1R, C1S, C2CD5, C5orf15, CA2, CA3, CACHD1, CACNB1, CACYBP, CALML4, CAMK4, CAMKV, CAMLG, CAND2, CAPN5, CAPZA2, CARS1, CASK, CASKIN2, CASQ1, CBX2, CBX6, CCDC141, CCDC169, CCDC186, CCDC191, CCDC3, CCDC93, CCNB1IP1, CCNC, CCND1, CCND2, CCNG2, CCNT2, CCSAP, CD200, CD24, CD38, CD81, CD8B, CD9, CDA, CDC123, CDC14B, CDC25C, CDC27, CDC37, CDC42EP2, CDH1, CDH2, CDH7, CDK6, CDV3, CECR2, CELF2, CELSR2, CENPB, CENPC, CENPX, CEP170B, CEP55, CERK, CERS6, CERT1, CES2, CETN3, CFAP45, CFAP53, CHAC2, CHCHD2, CHD4, CHL1, CHMP3, CHST4, CHSY1, CHUK, CHURC1-FNTB, CITED2, CKB, CLC, CLIC6, CLIP2, CLSPN, CLSTN1, CLTC, CLUH, CMC1, CMKLR1, CNBP, CNEP1R1, CNNM2, CNOT2, CNOT8, CNRIP1, CNST, CNTLN, COL1A1, COL24A1, COL4A1, COL4A2, COL5A2, COL6A2, COL9A1, COL9A3, COLGALT2, COMMD8, COPS3, COQ2, CORO1A, COTL1, COX15, COXFA4L2, CPE, CPLANE1, CPNE9, CRABP2, CREBL2, CREBRF, CREG1, CRIM1, CRIPTO, CRTAP, CRTC2, CSGALNACT1, CSGALNACT2, CSPG4, CSRNP3, CTBS, CTPS1, CTTNBP2, CTU2, CUL4B, CUL7, CUX1, CXCL11, CXCL6, CYB561, CYB5A, CYBA, CYBC1, CYGB, CYP2U1, CYP51A1, DAB2IP, DACT1, DAGLA, DBF4B, DBI, DBN1, DBNDD1, DBP, DCAF12L1, DCAKD, DCHS1, DCK, DCLK1, DCP1A, DCPH1, DCX, DCXR, DDIAS, DDX1, DDX49, DDX5, DDX51, DDX54, DDX60L, DELE1, DEPDC1B, DEPDC5, DEPTOR, DES, DGCR2, DHFR, DHRS3, DHRS7, DHX29, DHX9, DIAPH2, DIAPH3, DISP2, DLG1, DLGAP3, DLL3, DMTN, DNAH6, DNAJA1, DNAJA2, DNAJB1, DNAJB9, DNAJC5, DNER, DNM1, DNM3, DNMT1, DNMT3B, DOCK10, DOCK2, DOCK7, DOK6, DPH6, DPPA2, DPYSL2, DPYSL5, DRAM2, DSCC1, DSG2, DSP, DTD1, DUS1L, DUSP5, DUSP6, DUT, DYNC2I2, DYNLL2, E2F1, E2F2, EBNA1BP2, ECHDC1, ECT2, EDNRB, EEF1A1, EEF1A2, EEF1B2, EEF1G, EEF2, EEF2K, EEF2KMT, EEIG2, EFHD2, EFTUD2, EGLN1, EHMT1, EIF1AX, EIF1AY, EIF2B1, EIF2B2, EIF2S2, EIF2S3, EIF3D, EIF3E, EIF3J, EIF3K, EIF4A2, EIF4B, EIF4EBP1, EIF4G2, EIF5, ELAVL3, ELAVL4, ELF1, ELF2, ELL2, ELOF1, ELP1, EML1, EML5, ENGASE, ENO2, ENY2, EPB41L3, EPB41L4A, EPDR1, EPHX2, ERMP1, ERO1A, ERP29, ERP44, ESYT2, ETF1, ETS1, EVC, EXO5, EXOC7, EXPH5, F2RL1, FABP3, FAIM, FAM111A, FAM111B, FAM117A, FAM120A, FAM13A, FAM162A, FAM169A, FAM171B, FAM91A1, FANCE, FAR2, FBLL1, FBRSL1, FBXL18, FCGRT, FEM1B, FEN1, FERMT1, FEZ1, FGF10, FGF19, FGF4, FGFRL1, FHIP1A, FHIT, FIGN, FKBP3, FKBP4, FKBP5, FLAD1, FLNC, FLRT1, FLT1, FLT4, FMO5, FMOD, FMR1, FN1, FNBP1L, FNDC3A, FNDC3B, FNIP1, FNTA, FOXB1, FOXC2, FOXD3, FOXJ1, FOXM1, FOXO3, FRAS1, FRAT2, FRG1, FRMD5, FRMD8, FRRS1, FTSJ3, FUNDC2, FXYD6, FYTTD1, FZD6, G3BP1, GABRA3, GABRA4, GABRB3, GALC, GALNT16, GALNT17, GALNT8, GANAB, GAREM2, GBA2, GBE1, GCNT2, GDF3, GDPD1, GEMIN4, GFPT1, GID8, GINS2, GINS4, GJA1, GLDC, GLG1, GLI4, GLMP, GLRX, GLTP, GLYR1, GMNN, GNAI2, GNAI3, GNAL, GNAZ, GNG2, GOLGA4, GOLGA5, GOLGA6D, GPC4, GPI, GPR107, GPR160, GPRASP2, GPRIN1, GPRIN3, GPS1, GPS2, GRB7, GRHL1, GRIA4, GRPR, GSK3A, GSTCD, GSTP1, GTF2H5, GTF3C1, GTSF1, GUCY1B1, H1-2, H1-3, H1-5, H2AC15, H2AC16, H2AC25, H2AZ1, H3-3B, H3C10, H3C13, H3C14, H3C6, H4C14, H4C6, HADHA, HAPLN4, HAS2, HBS1L, HECTD2, HELZ, HERC3, HEY1, HEY2, HIBADH, HINT3, HIPK3, HIRA, HIVEP2, HK1, HM13, HMCES, HMCN1, HMGA1, HMGA2, HMGB1, HMGCR, HMGN2, HMSD, HNRNPA0, HNRNPAB, HNRNPM, HOMER3, HPCAL4, HPGD, HPS4, HS3ST1, HS6ST3, HSD17B11, HSD17B12, HSD17B14, HSDL2, HSP90AA1, HSP90AB1, HSPA13, HSPA2, HSPA4, HSPA4L, HSPBP1, HSPH1, HTR1D, HTR2C, ID2, ID3, ID4, IDH3A, IDO1, IFFO2, IFITM1, IFITM3, IFT54, IGF2BP1, IGFBP2, IGFBP7, IGFBPL1, IGSF1, IKBKB, IL17RA, IL17RD, IL23A, IL4R, IL6R, INPP4B, INTS15, INTS3, INTS5, INTS9, IPMK, IQGAP1, IRAK1BP1, IRAK2, IRS2, ITM2A, ITM2B, IVNS1ABP, IWS1, JADE1, JAG1, JAG2, JAZF1, JMJD6, JMY, JPH4, KANK2, KAT14, KCNC4, KCNE3, KCNJ6, KCNK5, KCNK7, KDM4C, KDSR, KIAA0930, KIF13A, KIF17, KIF18B, KIF20A, KIF21B, KIF26A, KIF3B, KIF5B, KIF5C, KIRREL1, KITLG, KLF5, KLHL13, KLHL24, KLHL4, KMT5B, KPNA2, KXD1, LAMB1, LAMC1, LAMTOR5, LAPTM4B, LARP1B, LASP1NB, LCOR, LCP1, LDHA, LEFTY2, LGR4, LIF, LIMA1, LIMD2, LIMK1, LIN28B, LINGO1, LIPA, LITAF, LMAN1, LMBRD2, LMCD1, LNX2, LOC728392, LPAR4, LPAR6, LPIN2, LPXN, LRBA, LRIG1, LRIG2, LRP3, LRRC32, LRRC45, LRRC47, LRRC58, LRRC59, LRRC75A, LRRN1, LSM11, LSM4, LTAP1, LUZP2, LYL1, LYPLA2, MACROH2A1, MACROH2A2, MAF, MAFA, MAFG, MAFK, MALL, MAML3, MANBA, MAP2K1, MAP3K1, MAP3K21, MAP3K3, MAP4K1, MAP7D1, MAPK1IP1L, MARCHF5, MARCHF8, MARCKSL1, MARS1, MAT2B, MCAM, MCC, MCEE, MCL1, MCM2, MCM3, MCM5, MCM6, MCRS1, MDK, MDM2, MECP2, MED23, MED24, MEIS3, MEST, MFAP2, MFSD2A, MGARP, MGAT3, MGAT4A, MGMT, MICB, MIF, MINDY2, MKKS, MKNK2, MKRN1, MLEC, MLLT10, MMP14, MOB1A, MON1B, MPDZ, MPI, MPP1, MRC2, MRPL10, MRPL12, MRPL17, MRPL27, MRPL38, MRPL4, MRPS18C, MRPS23, MRPS30, MRTO4, MSL2, MSL3, MSMO1, MT1E, MT1F, MT1M, MTFP1, MTFR1, MTPN, MTSS1, MTSS2, MTX3, MX1, MYBL2, MYC, MYH14, MYLIP, MYOZ3, MZT1, MZT2B, N4BP2L2, NAA50, NACC1, NANOG, NANOGP8, NAP1L5, NARF, NASP, NAT2, NBAS, NBEAL2, NCAN, NCAPH2, NCOA5, NCS1, NDST1, NDUFA13, NEB, NECAB1, NEK11, NEO1, NFE2L3, NFIA, NFU1, NGFR, NGRN, NHERF1, NHLRC2, NHLRC3, NIBAN1, NIBAN2, NIFK, NIPA2, NIPSNAP1, NIPSNAP2, NLN, NLRP1, NLRP4, NME1, NMT2, NOC2L, NOL6, NOP53, NOP56, NOP9, NPC2, NPLOC4, NPNT, NPTX1, NPTX2, NQO2, NR1D2, NR1H3, NR3C2, NREP, NRIP1, NRK, NRN1, NSG1, NSMCE1, NT5DC2, NTS, NUDC, NUDT15, NUDT3, NXPH3, NXPH4, OAT, OAZ1, ODC1, OLFML3, OR52A1, OSBPL1A, OSBPL8, OTOG, OXLD1, OXSM, OXSR1, P2RY1, P4HA1, P4HA2, PABIR2, PAIP2, PAK2, PALB2, PAM, PAQR3, PAQR5, PAQR9, PARL, PARP4, PARP9, PARVA, PASK, PATJ, PAWR, PAX5, PCDH11X, PCDHAC1, PCDHB16, PCED1B, PCF11, PCLAF, PCNA, PCSK9, PCYT2, PDE1B, PDE2A, PDE3A, PDE5A, PDHB, PDK1, PDK3, PDLIM2, PDSS2, PEA15, PEG10, PELI1, PEX5L, PFKFB4, PFKL, PFKP, PGK1, PGM1, PGM2L1, PGP, PHACTR2, PHB1, PHF1, PHF19, PHIP, PHLDA1, PIAS2, PICK1, PIK3C2A, PIK3IP1, PIK3R4, PIKFYVE, PIM1, PINLYP, PIP4P2, PITHD1, PITPNM1, PIWIL2, PJA2, PKM, PKNOX1, PKP3, PLAAT3, PLCB1, PLCD3, PLCL2, PLD1, PLEKHB1, PLEKHD1, PLIN2, PLLP, PLOD1, PLOD2, PLPP2, PLPP3, PLSCR1, PLTP, PLXDC2, PMAIP1, PMF1, PODXL, POGK, POGZ, POLA1, POLDIP3, POLK, POLR2D, POLR3B, PPAT, PPM1G, PPM1H, PPP1R15A, PPP2R2D, PPP2R5A, PPRC1, PRDX3, PRDX5, PRELID2, PREPL, PREX1, PREX2, PRKAB2, PRMT5, PROC, PROCR, PRPF31, PRPSAP2, PRR14L, PRR19, PRRC1, PRTFDC1, PRUNE2, PSAP, PSAT1, PSMA2, PSMA5, PSMC3, PSMC4, PSMC5, PSMD1, PSMD12, PSME3, PSMG1, PSMG2, PTAR1, PTCD1, PTCHD1, PTEN, PTGER4, PTK2B, PTOV1, PTPA, PTPRE, PTPRG, PVALB, PWWP2B, PXMP4, PYCR1, PYCR2, PYGB, PYGL, QPRT, RAB12, RAB15, RAB31, RAB6A, RABGAP1L, RAC3, RAD1, RAD51, RAD54L, RADX, RARRES2, RASAL3, RASL11B, RASSF1, RBL2, RBM3, RBM47, RBPJ, RBPMS2, RC3H2, RCC1, RCC1L, RCHY1, RCL1, RCSD1, RDH11, RDM1, RECQL4, RELL2, REST, REX1BD, RFTN1, RGP1, RGS17, RGS4, RGS7BP, RHEBL1, RHOQ, RIF1, RILPL1, RILPL2, RIMS1, RIMS4, RIOX2, RIPK1, RIPK4, RLIM, RNF125, RNF139, RNF144B, RNF157, RNF181, RNF182, RNF19A, RNF212, RNF5, RORA, RP2, RPL10, RPL11, RPL12, RPL13, RPL13A, RPL14, RPL17, RPL18, RPL21, RPL22, RPL26, RPL27, RPL27A, RPL29, RPL3, RPL30, RPL31, RPL34, RPL35A, RPL36A, RPL37, RPL37A, RPL39, RPL41, RPL7, RPL8, RPLP2, RPRM, RPS10, RPS11, RPS12, RPS13, RPS15A, RPS16, RPS17, RPS2, RPS23, RPS24, RPS25, RPS27, RPS27A, RPS28, RPS3, RPS3A, RPS4X, RPS4Y1, RPS6, RPS6KB1, RPS6KL1, RPS7, RPS8, RPSA, RRAGC, RRM2, RRM2B, RRP36, RSL1D1, RTN4RL2, RUBCN, RUBCNL, RUMY3, RUNDC3A, RUSC1, RWDD2B, RXRA, S100A10, S100A11, S1PR5, SAMD4B, SAMSN1, SAMTOR, SAP30, SAP30BP, SATB1, SC5D, SCAF8, SCARA3, SCARB2, SCD, SCG3, SCHIP1, SCN9A, SCNN1G, SCUBE2, SCYL1, SDC3, SDHB, SDK2, SEC61A2, SEC61G, SECISBP2L, SEL1L3, SELENOP, SEM1, SEMA6A, SENP2, SENP7, SEPTIN2, SEPTIN9, SERAC1, SERINC1, SERINC5, SERPINB9, SERPINI1, SESN3, SF3A3, SFMBT1, SFN, SFPQ, SFRP1, SGPL1, SH3BP1, SH3GL1, SH3PXD2B, SHC1, SHD, SHE, SHISA2, SHISA5, SHISAL2B, SHMT2, SHTN1, SIN3B, SIPA1, SIPA1L2, SIRT1, SIRT2, SKIC3, SKIL, SLC16A1, SLC19A2, SLC1A4, SLC1A5, SLC22A17, SLC25A30, SLC25A39, SLC25A48, SLC25A6, SLC26A7, SLC2A13, SLC2A3, SLC2A6, SLC38A12, SLC38A4, SLC38A5, SLC39A14, SLC43A3, SLC44A5, SLC4A11, SLC4A7, SLC5A6, SLC67A2, SLC71A1, SLC7A2, SLC7A4, SLC7A5, SLC9A7, SLC9A8, SLCO4C1, SLFN5, SLITRK3, SMAD2, SMARCD1, SMIM14, SMIM20, SMOX, SMS, SMURF2, SNAPC1, SNAPC3, SNCA, SNRNP48, SNRPC, SNX11, SNX9, SOX11, SOX2, SP3, SP5, SP8, SPATA13, SPATA33, SPATS2L, SPECC1L, SPEF2, SPEN, SPG11, SPHK2, SPIN1, SPINDOC, SPN, SPOCK2, SPSB4, SQLE, SRP19, SRP54, SRPK2, SRR, SRRT, SRSF1, SRSF2, SRSF3, SRSF4, SSTR2, SSX2IP, ST6GALNAC6, ST8SIA5, STAG2, STARD4, STARD7, STC1, STIP1, STK17A, STK39, STMN2, STOM, STON1, STON2, STRBP, STT3A, STUB1, STX2, STX6, SUCLA2, SUCLG2, SULF1, SULT1A1, SUMF1, SUMF2, SUN1, SUPT16H, SUSD4, SV2A, SWAP70, SYK, SYN2, SYNE2, SYNJ2, SYT12, SYT2, SYT3, SYT6, SYT9, TAC3, TACO1, TAF9B, TAFA2, TANC1, TANGO6, TARDBP, TBC1D14, TBC1D16, TBC1D23, TBC1D24, TBKBP1, TBL3, TBPL1, TCAP, TCERG1, TCF4, TCN2, TCOF1, TCP11L2, TDRD12, TDRP, TEAD1, TEAD2, TEAD4, TERF2IP, TET1, TFDP1, TGM2, THAP10, THAP2, THAP9, THBS2, THEM4, THSD4, TIFA, TIGD2, TIMM23, TIMP4, TK1, TLK2, TM2D1, TM9SF1, TMCC1, TMCC3, TMED7, TMEFF2, TMEM123, TMEM132A, TMEM132D, TMEM144, TMEM158, TMEM161A, TMEM167B, TMEM169, TMEM170A, TMEM200C, TMEM255B, TMEM258, TMEM42, TMEM45A, TMEM47, TMEM64, TMEM68, TMEM69, TMEM87A, TMF1, TMOD3, TNFAIP2, TNFAIP8, TNFRSF10B, TNFSF4, TNFSF9, TNIP2, TOMM20, TOMM40, TOP2A, TOR1AIP1, TP53I11, TPH2, TPM3, TPR, TPT1, TPX2, TRDN, TRERF1, TRIM2, TRIM28, TRIM4, TRIM5, TRIM61, TRIM65, TRIM71, TRIM8, TRIM9, TRIML2, TRMT112, TRPC4, TRUB1, TSC1, TSC22D3, TSN, TSPYL2, TSTD1, TTC39A, TTC9, TTF2, TUBB2A, TUBB4A, TUNAR, TUSC3, TVP23A, TVP23B, TXNDC12, TXNIP, TYMP, TYRO3, TYW2, U2SURP, UBC, UBE2C, UBE2D1, UBE2E1, UBE2L6, UBE2Q2, UBE2W, UBE2Z, UBE3B, UBN2, UBR5, UBR7, UBTD1, UBXN7, UCHL1, UFD1, UGP2, UHRF1, UNC13B, UNC5A, UNG, UPK1A, UQCR10, UQCRH, USB1, USHBP1, USP32, USP44, USP53, USP9X, UTRN, UXT, VAT1L, VCAN, VCPIP1, VDAC1, VDAC3, VENTX, VGLL3, VIM, VLDLR, VPS18, VWA8, VWDE, WARS1, WASF2, WASHC4, WASL, WBP2, WDFY1, WDR37, WDR54, WDR55, WDR62, WDR70, WIF1, WIPF1, WIPI1, WSB2, WWTR1, XKR5, XKR7, XPR1, XRCC2, XRRA1, YAP1, YWHAE, YWHAQ, ZBED1, ZBED4, ZC3H7A, ZDHHC22, ZDHHC3, ZDHHC6, ZFAND6, ZFAT, ZFP41, ZFP42, ZFX, ZHX1, ZIC2, ZIC5, ZMYND12, ZNF114, ZNF182, ZNF217, ZNF248, ZNF25, ZNF264, ZNF280C, ZNF280D, ZNF433, ZNF516, ZNF558, ZNF578, ZNF581, ZNF582, ZNF589, ZNF600, ZNF614, ZNF615, ZNF626, ZNF629, ZNF675, ZNF678, ZNF681, ZNF696, ZNF717, ZNF726, ZNF738, ZNF770, ZNF790, ZNF80, ZNF880, ZNRF3, ZSCAN2, ZXDC, ZYG11A, ZYG11B, ZYX
Column: NIHMS1834785-supplement-5.xlsx-FXS_hPSCs_DEGs-id
Caption: type and an adjusted p value cutoff of 0.05 (Figures 2A–2M; Tables S3 and **S4**)

Genes (1570): AARS1, AASS, ABCA4, ABCA7, ABCB1, ABCD3, ABCE1, ABCF2, ABHD10, ABHD17A, ABHD4, ABLIM1, ABTB2, ACAD11, ACAP2, ACBD5, ACOT7, ACOXL, ACSS2, ACSS3, ACTB, ACTR3C, ACVR2A, ACVR2B, ADAM19, ADAM9, ADAMTS1, ADAMTS12, ADAMTS15, ADAMTS16, ADAMTS20, ADAMTS3, ADAMTS5, ADCY2, ADCY5, ADCY8, ADGRB2, ADGRB3, ADGRE2, ADGRG5, ADGRL3, ADGRL4, ADIRF, ADM, ADORA2B, ADRM1, AFAP1L1, AFF1, AFF2, AFTPH, AGGF1, AGPAT3, AHRR, AICDA, AK9, AKAP10, AKAP7, AKR1C3, AKT1, ALDH1B1, ALDH7A1, ALDOA, ALDOC, ALKBH5, ALPK3, ALPL, ALYREF, AMIGO1, AMOTL2, ANAPC7, ANGEL1, ANKHD1, ANKRD18B, ANKRD27, ANKRD40, ANKS3, ANOS1, ANP32E, ANTXR2, ANXA4, APELA, APP, ARAP1, ARAP2, ARCN1, ARFGEF2, ARFGEF3, ARHGAP19, ARHGAP22, ARHGDIA, ARHGEF12, ARHGEF25, ARID5B, ARK2C, ARL5B, ARL6IP1, ARPP19, ARRDC3, ARSJ, ARSL, ART3, ASH2L, ASNS, ATE1, ATF7IP, ATG13, ATL3, ATP1A2, ATP1B1, ATP1B3, ATP2B4, ATP5F1E, ATP5MC1, ATP5MC2, ATP6V0A2, ATP6V0E2, ATP6V1G1, ATP8B2, ATPAF2, ATR, ATXN7L1, AUH, AURKAIP1, AURKC, BAG5, BAK1, BARX1, BCAS3, BCAT1, BCLAF1, BEX1, BHLHE41, BHMT2, BID, BLTP3B, BMAL1, BMP4, BNIP3, BOP1, BRI3BP, BRIP1, BRMS1L, BRWD3, BTBD7, BTG1, BUB1, BZW1, C1QL3, C1R, C1S, C2CD5, CA2, CA3, CACHD1, CACNB1, CACYBP, CALML4, CAMK4, CAMKV, CAMLG, CAND2, CAPN5, CAPZA2, CARS1, CASK, CASKIN2, CASQ1, CBX2, CBX6, CCDC141, CCDC169, CCDC186, CCDC191, CCDC3, CCDC93, CCNB1IP1, CCNC, CCND1, CCND2, CCNG2, CCNT2, CCSAP, CD200, CD24, CD38, CD81, CD8B, CD9, CDA, CDC123, CDC14B, CDC25C, CDC27, CDC37, CDC42EP2, CDH1, CDH2, CDH7, CDK6, CDV3, CECR2, CELF2, CELSR2, CENPB, CENPC, CENPX, CEP170B, CEP55, CERK, CERS6, CERT1, CES2, CETN3, CFAP45, CFAP53, CHAC2, CHCHD2, CHD4, CHL1, CHMP3, CHST4, CHSY1, CHUK, CHURC1-FNTB, CITED2, CKB, CLC, CLIC6, CLIP2, CLSPN, CLSTN1, CLTC, CLUH, CMC1, CMKLR1, CNBP, CNEP1R1, CNNM2, CNOT2, CNOT8, CNRIP1, CNST, CNTLN, COL1A1, COL24A1, COL4A1, COL4A2, COL5A2, COL6A2, COL9A1, COL9A3, COLGALT2, COMMD8, COPS3, COQ2, CORO1A, COTL1, COX15, COXFA4L2, CPE, CPLANE1, CPNE9, CRABP2, CREBL2, CREBRF, CREG1, CRIM1, CRIPTO, CRTAP, CRTC2, CSGALNACT1, CSGALNACT2, CSPG4, CSRNP3, CTBS, CTPS1, CTTNBP2, CTU2, CUL4B, CUL7, CUX1, CXCL11, CXCL6, CYB561, CYB5A, CYBA, CYBC1, CYGB, CYP2U1, CYP51A1, DAB2IP, DACT1, DAGLA, DBF4B, DBI, DBN1, DBNDD1, DBP, DCAF12L1, DCAKD, DCHS1, DCK, DCLK1, DCP1A, DCPH1, DCX, DCXR, DDIAS, DDX1, DDX49, DDX5, DDX51, DDX54, DDX60L, DELE1, DEPDC1B, DEPDC5, DEPTOR, DES, DGCR2, DHFR, DHRS3, DHRS7, DHX29, DHX9, DIAPH2, DIAPH3, DISP2, DLG1, DLGAP3, DLL3, DMTN, DNAH6, DNAJA1, DNAJA2, DNAJB1, DNAJB9, DNAJC5, DNER, DNM1, DNM3, DNMT1, DNMT3B, DOCK10, DOCK2, DOCK7, DOK6, DPH6, DPPA2, DPYSL2, DPYSL5, DRAM2, DSCC1, DSG2, DSP, DTD1, DUS1L, DUSP5, DUSP6, DUT, DYNC2I2, DYNLL2, E2F1, E2F2, EBNA1BP2, ECHDC1, ECT2, EDNRB, EEF1A1, EEF1A2, EEF1B2, EEF1G, EEF2, EEF2K, EEF2KMT, EEIG2, EFHD2, EFTUD2, EGLN1, EHMT1, EIF1AX, EIF1AY, EIF2B1, EIF2B2, EIF2S2, EIF2S3, EIF3D, EIF3E, EIF3J, EIF3K, EIF4A2, EIF4B, EIF4EBP1, EIF4G2, EIF5, ELAVL3, ELAVL4, ELF1, ELF2, ELL2, ELOF1, ELP1, EML1, EML5, ENGASE, ENO2, ENY2, EPB41L3, EPB41L4A, EPDR1, EPHX2, ERMP1, ERO1A, ERP29, ERP44, ESYT2, ETF1, ETS1, EVC, EXO5, EXOC7, EXPH5, F2RL1, FABP3, FAIM, FAM111A, FAM111B, FAM117A, FAM120A, FAM13A, FAM162A, FAM169A, FAM171B, FAM91A1, FANCE, FAR2, FBLL1, FBRSL1, FBXL18, FCGRT, FEM1B, FEN1, FERMT1, FEZ1, FGF10, FGF19, FGF4, FGFRL1, FHIP1A, FHIT, FIGN, FKBP3, FKBP4, FKBP5, FLAD1, FLNC, FLRT1, FLT1, FLT4, FMO5, FMOD, FMR1, FN1, FNBP1L, FNDC3A, FNDC3B, FNIP1, FNTA, FOXB1, FOXC2, FOXD3, FOXJ1, FOXM1, FOXO3, FRAS1, FRAT2, FRG1, FRMD5, FRMD8, FRRS1, FTSJ3, FUNDC2, FXYD6, FYTTD1, FZD6, G3BP1, GABRA3, GABRA4, GABRB3, GALC, GALNT16, GALNT17, GALNT8, GANAB, GAREM2, GBA2, GBE1, GCNT2, GDF3, GDPD1, GEMIN4, GFPT1, GID8, GINS2, GINS4, GJA1, GLDC, GLG1, GLI4, GLMP, GLRX, GLTP, GLYR1, GMNN, GNAI2, GNAI3, GNAL, GNAZ, GNG2, GOLGA4, GOLGA5, GOLGA6D, GPC4, GPI, GPR107, GPR160, GPRASP2, GPRIN1, GPRIN3, GPS1, GPS2, GRB7, GRHL1, GRIA4, GRPR, GSK3A, GSTCD, GSTP1, GTF2H5, GTF3C1, GTSF1, GUCY1B1, H1-2, H1-3, H1-5, H2AC15, H2AC16, H2AC25, H2AZ1, H3-3B, H3C10, H3C13, H3C14, H3C6, H4C14, H4C6, HADHA, HAPLN4, HAS2, HBS1L, HECTD2, HELZ, HERC3, HEY1, HEY2, HIBADH, HINT3, HIPK3, HIRA, HIVEP2, HK1, HM13, HMCES, HMCN1, HMGA1, HMGA2, HMGB1, HMGCR, HMGN2, HMSD, HNRNPA0, HNRNPAB, HNRNPM, HOMER3, HOMEZ, HPCAL4, HPGD, HPS4, HS3ST1, HS6ST3, HSD17B11, HSD17B12, HSD17B14, HSDL2, HSP90AA1, HSP90AB1, HSPA13, HSPA2, HSPA4, HSPA4L, HSPBP1, HSPH1, HTR1D, HTR2C, ID2, ID3, ID4, IDH3A, IDO1, IFFO2, IFITM1, IFITM3, IFT54, IGF2BP1, IGFBP2, IGFBP7, IGFBPL1, IGSF1, IKBKB, IL17RA, IL17RD, IL23A, IL4R, IL6R, INPP4B, INTS3, INTS5, INTS9, IPMK, IQGAP1, IRAK1BP1, IRAK2, IRS2, ITM2A, ITM2B, IVNS1ABP, IWS1, JADE1, JAG1, JAG2, JAZF1, JMJD6, JMY, JPH4, KANK2, KAT14, KCNC4, KCNE3, KCNJ6, KCNK5, KCNK7, KDM4C, KDSR, KIAA0930, KIF13A, KIF17, KIF18B, KIF20A, KIF21B, KIF26A, KIF3B, KIF5B, KIF5C, KIRREL1, KITLG, KLF5, KLHL13, KLHL23, KLHL24, KLHL4, KMT5B, KPNA2, KXD1, LAMB1, LAMC1, LAMTOR5, LAPTM4B, LARP1B, LASP1NB, LCOR, LCP1, LDHA, LEFTY2, LGR4, LIF, LIMA1, LIMD2, LIMK1, LIN28B, LINGO1, LIPA, LITAF, LMAN1, LMBRD2, LMCD1, LNX2, LPAR4, LPAR6, LPIN2, LPXN, LRBA, LRIG1, LRIG2, LRP3, LRRC32, LRRC45, LRRC47, LRRC58, LRRC59, LRRC75A, LRRN1, LSM11, LSM4, LUZP2, LYL1, LYPLA2, MACROH2A1, MACROH2A2, MAF, MAFA, MAFG, MAFK, MALL, MAML3, MANBA, MAP2K1, MAP3K1, MAP3K21, MAP3K3, MAP4K1, MAP7D1, MAPK1IP1L, MARCKSL1, MAT2B, MCAM, MCC, MCEE, MCL1, MCM2, MCM3, MCM5, MCM6, MCRS1, MDK, MDM2, MECP2, MED23, MED24, MEIS3, MEST, MFAP2, MFSD2A, MGARP, MGAT3, MGAT4A, MGMT, MICB, MIF, MINDY2, MKKS, MKNK2, MKRN1, MLEC, MLLT10, MMP14, MOB1A, MON1B, MPDZ, MPI, MPP1, MRC2, MRPL10, MRPL12, MRPL17, MRPL27, MRPL38, MRPL4, MRPS18C, MRPS23, MRPS30, MRTO4, MSL2, MSL3, MSMO1, MT1E, MT1F, MT1M, MTFP1, MTFR1, MTPN, MTSS1, MTSS2, MTX3, MX1, MYBL2, MYC, MYH14, MYLIP, MYOZ3, MZT1, MZT2B, N4BP2L2, NAA50, NACC1, NANOG, NANOGP8, NAP1L5, NARF, NASP, NAT2, NBAS, NBEAL2, NCAN, NCAPH2, NCOA5, NCS1, NDST1, NDUFA13, NEB, NECAB1, NEK11, NEO1, NFE2L3, NFIA, NFU1, NGFR, NGRN, NHERF1, NHLRC2, NHLRC3, NIBAN1, NIBAN2, NIFK, NIPA2, NIPSNAP1, NIPSNAP2, NLN, NLRP1, NLRP4, NME1, NMT2, NOC2L, NOL6, NOP53, NOP56, NOP9, NPC2, NPLOC4, NPNT, NPTX1, NPTX2, NQO2, NR1D2, NR1H3, NR3C2, NREP, NRIP1, NRK, NRN1, NSG1, NSMCE1, NT5DC2, NTS, NUDC, NUDT15, NUDT3, NXPH3, NXPH4, OAT, OAZ1, ODC1, OLFML3, OR52A1, OSBPL1A, OSBPL8, OTOG, OXLD1, OXSM, OXSR1, P2RY1, P4HA1, P4HA2, PABIR2, PAIP2, PAK2, PALB2, PAM, PAQR3, PAQR5, PAQR9, PARL, PARP4, PARP9, PARVA, PASK, PATJ, PAWR, PAX5, PCDH11X, PCDHAC1, PCDHB16, PCED1B, PCF11, PCLAF, PCNA, PCSK9, PCYT2, PDE1B, PDE2A, PDE3A, PDE5A, PDHB, PDK1, PDK3, PDLIM2, PDSS2, PEA15, PEG10, PELI1, PEX5L, PFKFB4, PFKL, PFKP, PGK1, PGM1, PGM2L1, PGP, PHACTR2, PHB1, PHF1, PHF19, PHIP, PHLDA1, PIAS2, PICK1, PIK3C2A, PIK3IP1, PIK3R4, PIKFYVE, PIM1, PINLYP, PIP4P2, PITHD1, PITPNM1, PIWIL2, PJA2, PKM, PKNOX1, PKP3, PLAAT3, PLCB1, PLCD3, PLCL2, PLD1, PLEKHB1, PLEKHD1, PLIN2, PLLP, PLOD1, PLOD2, PLPP2, PLPP3, PLSCR1, PLTP, PLXDC2, PMAIP1, PMF1, PODXL, POGK, POGZ, POLA1, POLDIP3, POLK, POLR2D, POLR3B, PPAT, PPM1G, PPM1H, PPP1R15A, PPP2R2D, PPP2R5A, PPRC1, PRDX3, PRDX5, PRELID2, PREPL, PREX1, PREX2, PRKAB2, PRMT5, PROC, PROCR, PRPF31, PRPSAP2, PRR14L, PRR19, PRRC1, PRTFDC1, PRUNE2, PSAP, PSAT1, PSMA2, PSMA5, PSMC3, PSMC4, PSMC5, PSMD1, PSMD12, PSME3, PSMG1, PSMG2, PTAR1, PTCD1, PTCHD1, PTEN, PTGER4, PTK2B, PTOV1, PTPA, PTPRE, PTPRG, PVALB, PWWP2B, PXMP4, PYCR1, PYCR2, PYGB, PYGL, QPRT, RAB12, RAB15, RAB31, RAB6A, RABGAP1L, RAC3, RAD1, RAD51, RAD54L, RADX, RARRES2, RASAL3, RASL11B, RASSF1, RBL2, RBM3, RBM47, RBPJ, RBPMS2, RC3H2, RCC1, RCC1L, RCHY1, RCL1, RCSD1, RDH11, RDM1, RECQL4, RELL2, REST, REX1BD, RFTN1, RGP1, RGS17, RGS4, RGS7BP, RHEBL1, RHOQ, RIF1, RILPL1, RILPL2, RIMS1, RIMS4, RIOX2, RIPK1, RIPK4, RLIM, RNF125, RNF139, RNF144B, RNF157, RNF181, RNF182, RNF19A, RNF212, RNF5, RORA, RP2, RPL10, RPL11, RPL12, RPL13, RPL13A, RPL14, RPL17, RPL18, RPL21, RPL22, RPL26, RPL27, RPL27A, RPL29, RPL3, RPL30, RPL31, RPL34, RPL35A, RPL36A, RPL37, RPL37A, RPL39, RPL41, RPL7, RPL8, RPLP2, RPRM, RPS10, RPS11, RPS12, RPS13, RPS15A, RPS16, RPS17, RPS2, RPS23, RPS24, RPS25, RPS27, RPS27A, RPS28, RPS3, RPS3A, RPS4X, RPS4Y1, RPS6, RPS6KB1, RPS6KL1, RPS7, RPS8, RPSA, RPSA2, RRAGC, RRM2, RRM2B, RRP36, RSL1D1, RTN4RL2, RUBCN, RUBCNL, RUMY3, RUNDC3A, RUSC1, RWDD2B, RXRA, S100A10, S100A11, S1PR5, SAMD4B, SAMSN1, SAMTOR, SAP30, SAP30BP, SATB1, SC5D, SCAF8, SCARA3, SCARB2, SCD, SCG3, SCHIP1, SCN9A, SCNN1G, SCUBE2, SCYL1, SDC3, SDHB, SDK2, SEC61A2, SEC61G, SECISBP2L, SEL1L3, SELENOP, SEM1, SEMA6A, SENP2, SENP7, SEPTIN2, SEPTIN9, SERAC1, SERINC1, SERINC5, SERPINB9, SERPINI1, SESN3, SF3A3, SFMBT1, SFN, SFPQ, SFRP1, SGPL1, SH3BP1, SH3GL1, SH3PXD2B, SHC1, SHD, SHE, SHISA2, SHISA5, SHISAL2B, SHMT2, SHTN1, SIN3B, SIPA1, SIPA1L2, SIRT1, SIRT2, SKIC3, SKIL, SLC16A1, SLC19A2, SLC1A4, SLC1A5, SLC22A17, SLC25A30, SLC25A39, SLC25A48, SLC25A6, SLC26A7, SLC2A13, SLC2A3, SLC2A6, SLC38A12, SLC38A4, SLC38A5, SLC39A14, SLC43A3, SLC44A5, SLC4A11, SLC4A7, SLC5A6, SLC67A2, SLC71A1, SLC7A2, SLC7A4, SLC7A5, SLC9A7, SLC9A8, SLCO4C1, SLFN5, SLITRK3, SMAD2, SMARCD1, SMIM14, SMIM20, SMOX, SMS, SMURF2, SNAPC1, SNAPC3, SNCA, SNRNP48, SNRPC, SNX11, SNX9, SOX11, SOX2, SP3, SP5, SP8, SPATA13, SPATA33, SPATS2L, SPECC1L, SPEF2, SPEN, SPG11, SPHK2, SPIN1, SPINDOC, SPN, SPOCK2, SPSB4, SQLE, SRP19, SRP54, SRPK2, SRR, SRRT, SRSF1, SRSF2, SRSF3, SRSF4, SSTR2, SSX2IP, ST6GALNAC6, ST8SIA5, STAG2, STARD4, STARD7, STC1, STIP1, STK17A, STK39, STMN2, STOM, STON1, STON2, STRBP, STT3A, STUB1, STX2, STX6, SUCLA2, SUCLG2, SULF1, SULT1A1, SUMF1, SUMF2, SUN1, SUPT16H, SUSD4, SV2A, SWAP70, SYK, SYN2, SYNE2, SYNJ2, SYT12, SYT2, SYT3, SYT6, SYT9, TAC3, TACO1, TAF9B, TAFA2, TANC1, TANGO6, TARDBP, TBC1D14, TBC1D16, TBC1D23, TBC1D24, TBKBP1, TBL3, TBPL1, TCAP, TCERG1, TCF4, TCN2, TCOF1, TCP11L2, TDRD12, TDRP, TEAD1, TEAD2, TEAD4, TERF2IP, TET1, TFDP1, TGM2, THAP10, THAP2, THAP9, THBS2, THEM4, THSD4, TIFA, TIGD2, TIMM23, TIMP4, TK1, TLK2, TM2D1, TM9SF1, TMCC1, TMCC3, TMED7, TMEFF2, TMEM123, TMEM132A, TMEM132D, TMEM144, TMEM158, TMEM161A, TMEM167B, TMEM169, TMEM170A, TMEM200C, TMEM255B, TMEM258, TMEM42, TMEM45A, TMEM47, TMEM64, TMEM68, TMEM69, TMEM87A, TMF1, TMOD3, TNFAIP2, TNFAIP8, TNFRSF10B, TNFSF4, TNFSF9, TNIP2, TOMM20, TOMM40, TOP2A, TOR1AIP1, TP53I11, TPH2, TPM3, TPR, TPT1, TPX2, TRDN, TRERF1, TRIM2, TRIM28, TRIM4, TRIM5, TRIM61, TRIM65, TRIM71, TRIM8, TRIM9, TRIML2, TRMT112, TRPC4, TRUB1, TSC1, TSC22D3, TSN, TSPYL2, TSTD1, TTC39A, TTC9, TTF2, TUBB2A, TUBB4A, TUNAR, TUSC3, TVP23A, TVP23B, TXNDC12, TXNIP, TYMP, TYRO3, TYW2, U2SURP, UBC, UBE2C, UBE2D1, UBE2E1, UBE2L6, UBE2Q2, UBE2W, UBE2Z, UBE3B, UBN2, UBR5, UBR7, UBTD1, UBXN7, UCHL1, UFD1, UGP2, UHRF1, UNC13B, UNC5A, UNG, UPK1A, UQCR10, UQCRH, USB1, USHBP1, USP32, USP44, USP53, USP9X, UTRN, UXT, VAT1L, VCAN, VCPIP1, VDAC1, VDAC3, VENTX, VGLL3, VIM, VLDLR, VPS18, VWA8, VWDE, WARS1, WASF2, WASHC4, WASL, WBP2, WDFY1, WDR37, WDR54, WDR55, WDR62, WDR70, WIF1, WIPF1, WIPI1, WSB2, WWTR1, XKR5, XKR7, XPR1, XRCC2, XRRA1, YAP1, YWHAE, YWHAQ, ZBED1, ZBED4, ZC3H7A, ZDHHC22, ZDHHC3, ZDHHC6, ZFAND6, ZFAT, ZFP41, ZFP42, ZFX, ZHX1, ZIC2, ZIC5, ZMYND12, ZNF114, ZNF182, ZNF217, ZNF248, ZNF25, ZNF264, ZNF280C, ZNF280D, ZNF433, ZNF516, ZNF558, ZNF578, ZNF581, ZNF582, ZNF589, ZNF600, ZNF614, ZNF615, ZNF626, ZNF629, ZNF675, ZNF678, ZNF681, ZNF696, ZNF717, ZNF726, ZNF738, ZNF770, ZNF790, ZNF80, ZNF880, ZNRF3, ZSCAN2, ZXDC, ZYG11A, ZYG11B, ZYX
Column: NIHMS1834785-supplement-5.xlsx-FXS_hPSCs_DEGs-gene_name
Caption: type and an adjusted p value cutoff of 0.05 (Figures 2A–2M; Tables S3 and **S4**)

Paper: PMC9465809 (part 4 of 5)
